Source: Rummagene, which extracts columns of genes from supplementary tables. Genes are given as human symbols even where the study used another organism, and not in the table's order.

Genes (691): ABCA1, ABCA5, ABCB5, ABCC12, ABCC2, ABCC3, ABCC9, ABCG8, ABHD12, ABHD15, ABTB3, ACE, ACP2, ACRBP, ACSF2, ACSM3, ACSS1, ACTN3, ADAM9, ADAMTS14, ADAMTS16, ADAMTS17, ADAMTS3, ADCK1, ADCY1, AFG3L2, AFM, AGBL4, AHNAK2, AIFM2, AIMP2, AKAP11, AKR7A2, ALB, ALDOB, ALK, ALLC, ALPG, AMBN, AMY1A, ANGPT1, ANGPTL5, ANK1, ANK3, ANKH, AP1AR, AP1B1, AP5Z1, APBA3, APC, APOC4, APOD, APOL3, AQP6, ARAP3, ARFGAP1, ARMCX2, ARSK, ATF4, ATG16L1, ATM, ATOSA, ATP13A1, ATXN2, BAMBI, BBS12, BCL2L10, BEST4, BICRA, BIVM-ERCC5, BNIPL, BRME1, BSN, C1QL3, C1orf198, CABIN1, CACNA1I, CACNA2D3, CACNB2, CACNG5, CAMK1, CAMK4, CARD8, CARNS1, CASP4, CBR3, CBX6, CCDC149, CCDC27, CCDC34, CCDC78, CCNA1, CCNB3, CCNE1, CCSER1, CCT4, CD109, CDA, CDC37, CDC42BPB, CDH23, CDH26, CDH9, CDSN, CELA2A, CELSR2, CENPO, CENPQ, CEP43, CEP83, CFAP20DC, CFAP221, CFAP52, CFAP57, CFTR, CHCT1, CHD1, CHD5, CHRND, CIMIP1, CKAP2L, CLDN16, CLN8, CLOCK, CNGA2, CNNM2, CNTN6, CNTNAP3, CNTROB, COG7, COL14A1, COL20A1, COL26A1, COL5A1, COL5A3, COL6A1, COPS3, COX18, CPLANE1, CPNE3, CPNE6, CPTP, CRELD2, CSMD3, CSPG4, CST8, CTC1, CXCR5, CYP2A6, CYP2A7, CYP2F1, CYP2S1, CYSLTR2, DAAM1, DAG1, DBNDD2, DCK, DDB1, DDB2, DDOST, DDX24, DEK, DENND2D, DHX38, DIAPH3, DLG5, DLGAP3, DLL3, DNAH1, DNAH5, DNAH8, DNMT3B, DOC2A, DOCK1, DPT, DRC5, DRC7, DRP2, DST, DUOX2, ECE2, ECPAS, EEIG1, ELP4, EML6, ENAM, ENPEP, ENPP3, ENTREP2, EPB41L5, EPHA8, EPHB3, EPN3, EPX, ERICH6B, ESPN, EXOC3L1, EYS, F12, F2RL3, FAAP100, FAM13C, FAM193A, FAM20A, FAM234A, FANCA, FASN, FAT2, FBXL16, FBXO3, FCGBP, FCGR2C, FDX2, FDXR, FFAR3, FGF6, FGFBP1, FHIT, FLII, FLNB, FLT1, FMN2, FNDC11, FOXI2, FREM2, FRG2B, FRMPD1, FRYL, FSAF1, FSCB, FSCN3, FUT6, GABRA5, GABRB1, GABRB3, GABRG3, GALNT17, GARNL3, GASK1B, GBP3, GGT6, GLB1, GOLGA5, GON4L, GPN3, GPR139, GPR35, GPR39, GRID1, GRIN2C, GRK1, GRN, GSG1L, GSR, GSTK1, GSTP1, GUCY2F, HCN3, HCRTR1, HDAC10, HDAC4, HECTD1, HELT, HIPK1, HIVEP2, HIVEP3, HK2, HLA-C, HMCN1, HMCN2, HOXB6, HYDIN, HYKK, IBTK, IDI1, IFI44L, IFT88, IGF1, IGF2BP2, INKA2, INPPL1, INSRR, INVS, IRF2, ITGA10, ITGB2, ITGB4, ITIH2, JAK1, JAK3, JMJD1C, JUP, KCNH3, KCNK9, KCNS1, KCP, KCTD19, KDM4C, KDM5B, KIAA1549L, KIDINS220, KIF11, KIF20A, KIF22, KIF7, KIR2DL1, KIZ, KLC3, KLF2, KLHL33, KMT2D, KRAS, KRT3, KRTAP5-9, KYAT1, LAMA2, LAMP2, LATS1, LCNL1, LCT, LGSN, LILRA4, LILRB2, LIME1, LIMS2, LONP1, LPIN3, LRP11, LRRC4C, LRRC74A, LRRC8E, LRRTM4, LRTM2, LRTM3, MADD, MAGEA8, MAP3K3, MARK3, MARS2, MAST4, MATN2, MCM10, MCM5, MCMDC2, MCUR1, MED13L, MEGF6, MEST, MFN2, MGAT3, MIB2, MICA, MICAL3, MINDY1, MIPOL1, MKI67, MKS1, MLC1, MLH1, MMADHC, MMRN1, MNDA, MNT, MOGS, MOV10L1, MPDZ, MRM1, MRPL50, MSLN, MTBP, MTMR10, MTRF1, MUC16, MUC3A, MUC6, MUC7, MYBBP1A, MYBPH, MYCN, MYH10, MYO9B, N4BP3, NACC1, NALCN, NAXE, NBEA, NBEAL1, NCOA4, NEFM, NIBAN2, NIFK, NLGN1, NOC4L, NOL4L, NOMO1, NOP14, NPFFR2, NPHP3, NPHP4, NPS, NRP2, NRXN3, NTMT1, NTN4, NXF1, OBSCN, ODAD2, ODF2, OMA1, OPTN, OR2T11, OR2T33, OR51F1, OR51I1, OR52D1, OR52K2, OR5D14, OR6K6, OSBP2, OSBPL9, OTOG, P2RX6, PAAF1, PARG, PARP3, PARP4, PAX6, PCDH17, PCDHA13, PCDHA8, PCDHB3, PCF11, PCLO, PCYOX1, PDE4C, PDE4DIP, PDZD7, PER2, PGM2, PHF3, PIAS4, PKD1, PKLR, PKN1, PKN3, PLA2G4D, PLA2R1, PLCD1, PLCZ1, PLD5, PLEC, PLEKHG2, PLEKHS1, PLPPR3, PLVAP, PLXNA4, PLXND1, PMM1, POLM, POLQ, POLR2C, POMC, POP4, PPL, PPM1B, PPP1R37, PPP2R3A, PRDM16, PRELP, PREP, PREX1, PRG4, PRKAA1, PRKCE, PROX2, PRRC2C, PRRX1, PRUNE2, PSMD6, PTBP1, PTGES3L-AARSD1, PTGFRN, PTPN14, PTRHD1, PWP1, PXDNL, QTGAL, RAB11A, RAD54L, RADIL, RAI1, RANBP17, RASD2, RASGRP3, RASSF4, RDH5, RFNG, RGS6, RHBDF2, RHPN1, RHPN2, RIN3, RNASE9, RNF126, RNF217, RORA, RPP30, RPS19BP1, RPS6KC1, RPS6KL1, RUFY4, S100A2, SACK1H, SALL1, SAMD1, SAMM50, SBNO1, SBSN, SCEL, SCG3, SDF2L1, SEC14L3, SEC24C, SELENBP1, SELENOH, SEMA3G, SERPINA12, SERPINB13, SERPIND1, SERTAD4, SEZ6L2, SFXN4, SH2D3A, SH2D4A, SH2D7, SH3TC1, SH3TC2, SHISA7, SI, SIGLEC6, SIPA1L2, SIPA1L3, SKIC3, SLC11A1, SLC15A3, SLC22A2, SLC25A21, SLC25A4, SLC2A8, SLC35B2, SLC35G1, SLC38A10, SLC38A3, SLC44A5, SLC45A3, SLC45A4, SLC7A7, SLTM, SMAD4, SMG1, SMG9, SMTN, SNAI3, SNED1, SNX1, SNX30, SON, SPATS1, SPG11, SPOCK2, SREBF2, SRSF4, SSC5D, SSTR5, ST18, STAMBP, STAR, STAT2, STAT3, STRADA, SULT1B1, SVEP1, SYCP2, SYNCRIP, SYNGR1, SZT2, TASOR2, TAX1BP3, TBC1D25, TCF7, TCF7L2, TECPR2, TEKT4, TESK2, TG, TJAP1, TLN1, TLR9, TMC5, TMCC3, TMEFF1, TMEM108, TMEM121B, TMEM132A, TMEM132B, TMEM144, TMEM161A, TMEM196, TMEM236, TMEM63B, TMTC4, TNFSF9, TNK2, TNRC18, TNS3, TNXB, TOB2, TP53, TPD52L1, TPRG1, TPRX1, TPTE, TPX2, TRAK1, TRAPPC2, TRIB3, TRIM67, TRIM9, TRPC4, TSBP1, TSPEAR, TTN, TUSC1, TUT1, UBAP1L, UBR4, UBR5, ULK1, UNC13A, UNKL, UPF2, UPK3A, UROC1, USF3, USH2A, VAC14, VGLL2, VN1R2, VPS37B, WDFY4, WDR24, WDR55, WDR6, WDR90, WFS1, XIRP2, XKR5, ZBTB38, ZC2HC1A, ZCCHC14, ZFHX3, ZFP64, ZFP69, ZFP90, ZIC4, ZMYM2, ZNF135, ZNF214, ZNF274, ZNF286A, ZNF354C, ZNF358, ZNF416, ZNF417, ZNF473, ZNF561, ZNF569, ZNF574, ZNF587, ZNF608, ZNF609, ZNF71, ZNF732, ZNF768, ZNF775, ZNF780A, ZNHIT6, ZP1, ZSCAN26, ZSWIM2, ZZEF1
Column: 13073_2019_654_MOESM2_ESM.xlsx-RW7213_tsv-gene_name

Genes (1050): AADAT, ABAT, ABCB4, ABCC1, ABCF1, ABHD18, ABHD6, ABHD8, ABI3, ABI3BP, ACAA1, ACAP3, ACCSL, ACKR5, ACOT11, ACOT4, ACP7, ACTRT1, ACTRT2, ADAM21, ADAM22, ADAM33, ADAMTS15, ADAMTS17, ADAMTS18, ADAMTS20, ADAMTS9, ADAMTSL2, ADARB1, ADARB2, ADCY7, ADGRB2, ADGRE3, ADGRG4, ADGRG6, ADGRL3, ADI1, ADISSP, AFAP1, AFAP1L2, AFF2, AFG2B, AGMAT, AHNAK2, AJAP1, AKAP10, ALDH18A1, ALDH8A1, ALG3, ALMS1, ALPL, AMPD1, ANGPTL4, ANKRD11, ANKRD13B, ANKRD30A, ANKRD66, AP2A2, APC, APLP1, APOA5, APOB, APOD, APOL4, AQP5, ARGFX, ARHGAP12, ARHGAP33, ARHGAP45, ARID2, ARL14EP, ARL5B, ARPC1A, ART1, ASB1, ASPG, ASPHD1, ATG16L2, ATMIN, ATP11A, ATP8A1, ATP8B1, ATP9A, ATP9B, AURKB, AVIL, AXIN1, AXL, B4GALNT4, BAG3, BAG6, BANP, BBS10, BBS2, BCAR3, BCL11B, BDKRB1, BGN, BHLHA15, BLTP1, BLTP2, BNIP2, BPNT1, BPTF, BRINP1, BRINP3, BSN, BTAF1, BTBD2, BTBD3, BTG2, BTNL3, C10orf90, C12orf60, C1GALT1, C1QL2, C20orf173, C21orf58, C2CD4C, C9orf50, CA9, CACNA1A, CACNA1E, CACNA1G, CACNA1H, CALHM1, CALHM4, CALML3, CAMLG, CAMTA1, CAPN3, CASP8AP2, CATSPERZ, CCDC144A, CCDC18, CCDC54, CCDC88B, CCL4L2, CCP110, CCR3, CD109, CD163, CD200R1L, CD248, CD36, CD46, CD82, CDAN1, CDC42EP1, CDH17, CDH23, CDH24, CDHR2, CDK11B, CDS1, CDSN, CEACAM20, CELSR1, CELSR3, CENPF, CENPU, CENPW, CEP128, CEP170B, CFAP57, CHCHD2, CHP2, CHRM4, CHST6, CHUK, CHURC1-FNTB, CIAO2B, CIMIP1, CLCA1, CLCN1, CLDND2, CLSTN1, CLUH, CLYBL, CNNM4, CNOT1, CNTNAP2, COG1, COL12A1, COL15A1, COL18A1, COL20A1, COL22A1, COL4A1, COL4A2, COL5A3, COL6A1, COL6A3, COMT, CPLANE1, CPNE9, CPPED1, CR1L, CREG1, CRYBB2, CRYBG2, CSH1, CSMD1, CTDSP2, CTSD, CUL7, CUTA, CUX1, CUX2, CUZD1, CXCL9, CXCR6, CYLC1, CYP24A1, CYP26C1, CYP2C8, CYP2F1, CYP4F11, CYP4F2, CYP4X1, CYP7A1, D2HGDH, DACH2, DAG1, DBF4, DCAF4L2, DCAF8L1, DCBLD1, DCD, DCLK1, DCST2, DCTN1, DDI1, DDR2, DDTL, DDX55, DDX6, DDX60, DENND1B, DENND2B, DENND2C, DENND4B, DENND6A, DEPDC1B, DGKH, DHX16, DIS3, DIS3L2, DISP2, DKK3, DLEC1, DMPK, DNAAF11, DNAAF8, DNAH1, DNAH14, DNAH2, DNAH5, DNAH9, DNAJB6, DNAJC22, DOCK1, DOCK4, DOP1A, DPEP1, DPPA4, DPYD, DPYSL3, DRC5, DSCAML1, DTHD1, DTX3L, DTX4, DUOX2, DUT, DYNLT4, EBLN2, EFCAB14, EFCAB7, EGF, EIF2AK3, EIF3G, ELAPOR1, ELAPOR2, ELL, EMC10, EMILIN2, EML1, ENDOU, ENTREP3, EPCAM, EPHB1, EPHX3, ERICH6, ERMAP, ERVV-2, ETV7, EVC2, EVX1, EXOC3L4, EXOC7, EXT2, EYS, EZHIP, F13A1, F2RL3, FAAP20, FAM114A1, FAM186B, FAM53B, FANCI, FARP2, FAT3, FAXC, FBL, FBXO21, FBXO44, FBXW9, FCAMR, FCGR2B, FCRL6, FER1L6, FGD4, FGFRL1, FKBPL, FLG, FLYWCH1, FMN2, FNBP4, FNDC7, FOXA2, FOXN4, FOXO3, FOXRED1, FOXRED2, FPR1, FRAS1, FREM2, FRG2C, FRK, FRMD1, FRMPD2, FUT5, GAB2, GABPA, GABRB1, GALNT16, GAMT, GANAB, GASK1A, GBP1, GBP2, GGT5, GGT7, GIMAP6, GIMAP8, GJD3, GLIS1, GLIS2, GMPPA, GNA11, GNAS, GNB5, GNPAT, GOLGA2, GOLGA4, GPC2, GPR142, GPR19, GPRIN2, GPS1, GPSM1, GPX2, GRAMD1B, GRAMD1C, GRAMD4, GRIK1, GRIK3, GRK5, GRM4, GRTP1, GSE1, H1-4, H2BC18, HAT1, HDGF, HEATR5A, HECTD1, HECTD3, HELZ2, HEPACAM, HERC4, HES5, HEXIM2, HEYL, HHATL, HIF1AN, HIP1, HLA-A, HLA-C, HMCN1, HMGCL, HMGN4, HNRNPCL2, HOATZ, HOMEZ, HOPX, HPGD, HRH4, HRNR, HSH2D, HSP90AB1, HSPA1L, HSPG2, HTR1B, HTR3C, HTT, HYI, ICAM1, IER5, IFI16, IFT80, IGF2R, IGFALS, IGFBP1, IGFBP6, IGSF22, IGSF9B, IL10RA, IL17RA, INF2, INPP5D, INTS1, IQGAP2, IRF3, IRF6, IRGQ, IRX6, ISM1, ITGA1, ITGA6, ITPA, ITPRIP, JMJD1C, KALRN, KANK2, KARS1, KASH5, KATNIP, KCNG4, KCNH2, KCNH8, KCNJ18, KCNK10, KCNMA1, KCNQ1, KCNQ2, KCNQ3, KCNS1, KCP, KDF1, KDM4A, KDM7A, KIAA1549, KIAA1671, KIAA1755, KIF14, KIF21A, KIF2C, KIF7, KL, KLC2, KLF12, KLHDC4, KLHDC7A, KLHDC9, KLHL14, KLHL22, KLHL25, KMT2B, KMT2D, KMT2E, KNG1, KPNA5, KPRP, KRAS, KRT27, KRT3, LAMA1, LAMA4, LAMA5, LARS2, LEP, LGALS12, LGALS8, LGALS9, LIF, LIMCH1, LMO7, LMTK1, LMTK3, LNX1, LRFN2, LRP1, LRP10, LRP3, LRRC7, LRTM3, LSG1, LSM14A, LYST, MAGEA10, MALRD1, MAML2, MAN2B1, MAN2B2, MAP3K11, MAP3K13, MAP3K15, MAPK10, MAPK12, MAPK15, MAPK1IP1L, MAPK8IP3, MAPK9, MARCHF9, MASP2, MBD6, MCF2L, MCTP2, MCUR1, MDGA2, MED13L, MESP2, MFN2, MGA, MGAM, MGAM2, MGP, MIOS, MKI67, MLXIPL, MOCS3, MORC4, MOV10, MPL, MPPE1, MRC1, MRPL28, MRPL38, MSANTD1, MTARC1, MTARC2, MTMR10, MTMR4, MTNAP1, MTNR1A, MTNR1B, MUC12, MUC17, MUC2, MUC20, MUC22, MUC3A, MUC5AC, MUC5B, MVP, MYBBP1A, MYBPC2, MYCBP2, MYEOV, MYH13, MYH15, MYO15A, MYO1B, MYOD1, MYOM1, NACC2, NADK2, NAXD, NBAS, NCAM2, NCAPH, NCF4, NCKAP1L, NDFIP1, NDST2, NDST4, NEB, NECTIN1, NEK10, NELL2, NEURL1, NEURL3, NFATC2, NFKBIB, NFX1, NHSL1, NINL, NLGN1, NLRP4, NLRP7, NLRP8, NOL7, NOS2, NOXRED1, NPHP4, NR3C2, NRDE2, NT5DC2, NT5E, NUMA1, NUP210, NUTM2F, OBSCN, ODAD2, ODF2L, OPN1SW, OPRD1, OPRM1, OR10A7, OR10G2, OR10K1, OR11H4, OR13C4, OR13F1, OR2B6, OR4C16, OR51A4, OR52I1, OR5B17, OR5D18, OR6B1, OR6C74, OR6K6, OR6V1, OR6Y1, OR7E24, OSBPL8, OSGIN1, OTOA, OXER1, P2RY1, P3H3, PAFAH1B2, PALLD, PANK4, PARM1, PARP10, PARPBP, PAX2, PAX4, PCDH18, PCDH9, PCDHB1, PCDHB10, PCDHB4, PCDHB9, PCDHGA6, PCDHGB2, PCIF1, PDCD6, PDE1C, PDE3A, PDE4D, PDE5A, PDE6C, PDGFRL, PDIA2, PDS5B, PDXDC1, PEAK1, PEAK3, PFKP, PGAM2, PGM1, PHF2, PHF8, PHLDB3, PHRF1, PIBF1, PIEZO2, PIGN, PIK3C2A, PIK3C2B, PIK3CD, PIM2, PITRM1, PIWIL4, PKD1, PKDREJ, PKHD1, PKN1, PLA2G4E, PLCB3, PLCG2, PLD4, PLEKHA8, PLEKHF1, PLEKHG2, PLIN4, PLK3, PLK4, PLPPR3, PNMA5, PNPLA8, POFUT4, POGZ, POLD1, POLE, POLR1C, POLR3B, POPDC1, POTEF, POTEJ, PPFIA1, PPIL2, PPM1F, PPP1R13L, PPP1R35, PPP1R3F, PPP1R9A, PPP2R1B, PPP2R5C, PPP4R3B, PRB3, PRG4, PRKACA, PRKAG2, PRKCZ, PRKDC, PRMT3, PROM1, PRP4K, PRPF38A, PRPF38B, PRR18, PRR22, PRR23B, PRR23C, PRRC2A, PRRT4, PSG9, PSMA5, PSMB11, PSMC6, PSMG2, PSRC1, PTCH2, PTPN13, PTPRK, PYROXD2, QSER1, RAB25, RAB28, RAB35, RALGAPB, RASSF9, RBM44, RBM5, RBMS3, RBP5, RCBTB2, RDH8, RECQL5, RERGL, RESF1, RET, REXO1, RGS12, RGS2, RHOT2, RNF150, RNF213, RNF216, RNF224, RNF43, RNFT1, RNH1, RNPS1, RO60, ROBO1, ROPN1L, RP1L1, RPL19, RPL27A, RPRD2, RRBP1, RRP1, RSL1D1, RTP1, RXFP3, RYR3, S100A1, S1PR4, SACK1E, SACK1G, SAGE1, SAMD9, SAXO1, SCG2, SCIN, SCMH1, SCN10A, SCN5A, SCTR, SDC4, SDK1, SEC16B, SEMA5A, SEMA5B, SEMG1, SENP5, SERGEF, SERINC4, SERPINB10, SETD5, SETD6, SEZ6L2, SFI1, SGCB, SGMS1, SH2D3A, SH2D4B, SHANK2, SI, SIGLEC12, SIGLEC7, SIGLEC8, SIPA1, SLC12A1, SLC17A7, SLC1A3, SLC22A11, SLC22A14, SLC22A31, SLC23A2, SLC24A4, SLC25A40, SLC26A9, SLC27A4, SLC29A3, SLC2A10, SLC35G5, SLC36A2, SLC37A1, SLC39A5, SLC45A4, SLC47A2, SLC4A11, SLC5A10, SLC67A1, SLC9C1, SLIT2, SLITRK6, SLX4, SMCO1, SNED1, SNTG2, SNX3, SNX32, SORCS1, SOX8, SPAG11B, SPATA13, SPATA25, SPATS2, SPEN, SPRED3, SRRM2, SSC4D, STAB1, STARD9, STN1, STON2, STRA8, STX16, SUN2, SUPT20HL1, SUPV3L1, SVOPL, SYAP1, SYCP2, SYCP2L, SYDE2, SYNE2, SYNM, SYNPO2, SYTL5, TAB1, TADA1, TANC1, TAPBPL, TAS1R2, TBC1D14, TBC1D2B, TBL3, TBXA2R, TCHHL1, TCTN2, TECTA, TEKT4, TFEB, TGFBR2, TGM2, THAP5, THOC3, TLR1, TLR3, TM9SF1, TM9SF3, TMBIM6, TMCO5A, TMEM108, TMEM131L, TMEM185B, TMEM187, TMEM255B, TMEM87A, TMEM89, TMPRSS11B, TNC, TNFRSF1B, TNR, TNRC6B, TNXB, TP53, TP53I13, TPBGL, TPTE2, TRAIP, TRAPPC11, TRDN, TREML4, TRIL, TRIM2, TRIM39, TRIM45, TRIM5, TRIM50, TRIP6, TRMT11, TRPV6, TSFM, TSGA13, TSHZ2, TSSK2, TTC28, TTK, TTLL2, TTN, TTYH3, TUB, TUBA1B, TYSND1, TYW1B, UACA, UBE2O, UBL7, UGDH, UGT2B28, UGT3A2, UNC80, UQCRFS1, UROD, USH2A, USHBP1, USP24, USP37, USP38, VARS1, VEGFA, VEGFD, VPS11, VPS13C, VPS13D, VPS26B, VPS33A, VSIG10L, VSTM4, VWA3A, VWA5A, WDR27, WDR62, WDR86, WDR88, WFDC8, WFS1, WHRN, WIPF1, WRNIP1, WSCD1, WWOX, XCL1, XIRP1, YIF1B, ZBED11, ZCCHC14, ZCRB1, ZCWPW1, ZDHHC13, ZEB2, ZFHX3, ZFP57, ZFR2, ZFYVE26, ZGRF1, ZIK1, ZMYND8, ZNF100, ZNF135, ZNF154, ZNF20, ZNF205, ZNF219, ZNF226, ZNF236, ZNF280A, ZNF324, ZNF326, ZNF337, ZNF350, ZNF418, ZNF460, ZNF469, ZNF485, ZNF497, ZNF507, ZNF512B, ZNF541, ZNF557, ZNF559, ZNF578, ZNF592, ZNF600, ZNF621, ZNF638, ZNF717, ZNF718, ZNF749, ZNF774, ZNF775, ZNF778, ZNF780B, ZNF786, ZNF827, ZNF90, ZP1, ZSWIM5, ZUP1
Column: 13073_2019_654_MOESM2_ESM.xlsx-SNU1181_tsv-gene_name

Genes (1132): ABCA9, ABCC9, ABLIM1, ABLIM3, ABTB3, ACAD11, ACAN, ACCS, ACCSL, ACOT4, ACOT8, ACP6, ACSBG1, ACSM5, ACTL7A, ACTR1B, ACVR1C, ADAMTS13, ADAMTS20, ADAMTSL4, ADARB2, ADCY3, ADCY5, ADCY7, ADCY9, ADGRA3, ADGRE3, ADGRL1, ADNP, ADORA1, ADRA2A, AEBP1, AFAP1, AFDN, AGBL1, AGL, AGXT, AHI1, AHNAK, AHNAK2, AHRR, AK4, AKAP12, AKNA, ALAS1, ALDH1L1, ALMS1, ALPK3, AMER3, AMIGO2, AMN, ANGPT2, ANGPTL6, ANKLE2, ANKMY1, ANKRD11, ANKRD31, ANKRD33B, ANKRD44, ANKRD53, ANKS1A, ANKS1B, ANO7, ANO9, ANXA10, AOAH, AOC2, AOX1, AP1M2, AP2A2, APBA1, APBB1, APC, APOB, ARFGEF3, ARHGAP32, ARHGAP33, ARHGEF10, ARHGEF10L, ARHGEF17, ARHGEF18, ARID1A, ARMCX5-GPRASP2, ARRDC4, ARSG, ASB15, ASIC3, ASPM, ASPSCR1, ASTN2, ATF4, ATG9A, ATM, ATP13A3, ATP2A2, ATP2A3, ATP6V0E2, ATPAF2, ATXN7L1, BBS12, BCCIP, BCL9L, BCORL1, BDH1, BEAN1, BFSP1, BIN2, BMP7, BOD1L1, BOD1L2, BPIFB3, BRAF, BRPF3, BRSK2, BSN, BTBD3, BTN1A1, C17orf78, C1QTNF9B, C2CD4B, C4B_2, C7, CABP2, CADM1, CADM3, CALCRL, CALHM5, CALN1, CAPN2, CASP12, CATIP, CATSPER1, CCDC102B, CCDC13, CCDC40, CCDC54, CCDC74B, CCDC93, CCL20, CCNP, CD163L1, CD1E, CD207, CD320, CD33, CD38, CD93, CDC34, CDH23, CDH3, CDH9, CDHR4, CDK10, CDK13, CDK18, CDR2L, CEL, CENPK, CENPT, CEP104, CEP131, CEP152, CEP250, CEP295, CEP95, CEP97, CFAP44, CFAP52, CFAP73, CHFR, CHM, CHRDL1, CIC, CIMAP1C, CIMAP1D, CIMAP2, CLCA4, CLCN2, CLEC11A, CLEC4M, CLIP2, CLN3, CMYA5, CNTLN, CNTN5, CNTN6, CNTNAP4, COBLL1, COL15A1, COL1A2, COL22A1, COL2A1, COL4A4, COL5A2, COL6A3, COL7A1, COL9A1, COPA, COPB2, CPA2, CPE, CRB2, CRTC2, CRYBG3, CRYGN, CSF1R, CSMD1, CTH, CTNNA2, CTSC, CTTNBP2, CWC27, CWF19L2, CYP11B2, CYP21A2, CYP2A13, CYP4F3, CYP7A1, DACT2, DAGLB, DAPK1, DCDC1, DCHS2, DDX27, DDX53, DEAF1, DENND4A, DENND4B, DHX40, DIP2A, DISP2, DKC1, DLEC1, DMRT3, DMXL2, DNAH1, DNAH10, DNAH11, DNAH12, DNAH14, DNAH17, DNAH7, DNAJB7, DNMT3B, DNTTIP1, DOCK5, DOCK6, DOCK8, DOK7, DOP1A, DPY19L1, DRC11, DRGX, DROSHA, DSCAML1, DSEL, DTX1, DUSP16, DUSP2, DUSP26, DYNC2H1, DYRK4, DYSF, E2F7, EBF1, ECE2, ECEL1, ECI1, EDEM1, EEF1A2, EEF2, EFCAB13, EFEMP1, EFHC2, EFR3B, EIF2AK3, EMC1, ENPP3, ENPP4, ENPP7, ENTREP2, EOMES, EPAS1, EPB41L3, EPHA6, EPHX1, EPM2A, EPPK1, EPS15L1, ERAP1, ERC1, ERCC3, ERN2, ESF1, ESX1, ESYT3, EVC2, EVPL, EXO1, F2RL2, F2RL3, F5, FAAP100, FAH, FAM110C, FAM124A, FAM178B, FAM209A, FARP2, FASTKD3, FAT1, FAT3, FBN2, FBRSL1, FBXL14, FBXO21, FBXO31, FCGBP, FCGR2A, FCHSD1, FCRL5, FCRLA, FEM1A, FER1L6, FERD3L, FGF10, FGFR1, FHIP2A, FIBIN, FIGLA, FLG, FLG2, FLNA, FLNB, FLRT2, FLYWCH1, FMN2, FNIP1, FOLR3, FOS, FOXA2, FOXP4, FPR1, FRMPD2, FRMPD4, FSCN3, FYB2, FZD6, FZD9, G3BP1, GAL3ST3, GAL3ST4, GALNT18, GALNT4, GANC, GARNL3, GAS2L3, GAS6, GATA3, GATA4, GBF1, GCFC2, GCSAM, GDF9, GDPD5, GGACT, GHR, GIGYF2, GIMAP4, GIT2, GLB1L2, GLIS2, GLP1R, GNAI2, GNB2, GNB3, GOLGA3, GOLIM4, GOLM1, GOLM2, GP6, GPR162, GPR179, GPR18, GPR63, GPR84, GRID2IP, GRIK2, GRIN3A, GRM2, GRM7, GSG1L, GSN, GTSE1, GTSF1L, H1-7, HABP2, HABP4, HAL, HAPSTR1, HAX1, HCAR1, HCN1, HDAC6, HDAC9, HDC, HDLBP, HEATR5B, HECTD4, HELZ2, HERC2, HIP1R, HIVEP2, HLA-A, HLA-B, HLA-C, HLA-DOB, HLA-DQA1, HLA-DQB1, HLA-G, HMGCLL1, HMMR, HOATZ, HOXC10, HOXD13, HRC, HRH2, HSD17B4, HSPA4L, HSPA8, HSPH1, HTR1F, HTR3C, ICAM1, ICOS, IFNA10, IFNAR2, IFT57, IFT74, IFT88, IFTAP, IGF2R, IGSF10, IHO1, IKZF1, IL16, IL17RC, IL17RD, IL18R1, IL18RAP, IL33R, IL4R, IMPA1, IMPG1, INO80B, INPP1, INPP5D, INPP5F, INSYN2B, IP6K3, IPO5, IQGAP1, IQGAP2, IRAG1, IRS1, IRX2, IRX6, ISY1-RAB43, ITGAD, ITGB4, ITGB6, ITPKB, ITPRID1, ITPRIPL1, IZUMO3, JAM2, JMJD7-PLA2G4B, KANSL1L, KAT6A, KATNB1, KATNIP, KBTBD12, KCNA5, KCNH8, KCNJ12, KCNJ18, KCNMA1, KCNN3, KCNQ5, KCP, KCTD8, KDM1B, KDM5A, KIAA0319, KIAA1755, KIF25, KIF26A, KIR2DL1, KL, KLC3, KLF15, KLF2, KLF3, KLHL17, KLHL41, KLK14, KLLN, KMT2A, KMT2E, KNG1, KPNA2, KPNA7, KRABD3, KREMEN2, KRI1, KRT25, KRT26, KRT32, KRT73, KRT79, KRTAP5-8, KSR2, LAMA1, LAMA2, LAMA4, LAMC3, LATS2, LAYN, LCP2, LCT, LEFTY2, LHPP, LHX5, LIFR, LILRA4, LINGO2, LIPE, LMLN, LPL, LPXN, LRFN2, LRGUK, LRIG3, LRP2, LRP6, LRRC34, LRRC39, LRRIQ1, LRRK1, LRRK2, LRRN1, LSG1, LTBP4, LY9, LZTFL1, MAGEL2, MAN2C1, MAP1A, MAP1LC3B, MAPK15, MAPK8IP1, MAPK9, MAPKAPK2, MARCHF1, MAST4, MATCAP2, MBD4, MBLAC2, MBNL2, MBOAT7, MCAT, MCC, MCTP1, ME2, ME3, MED17, MEF2C, MEFV, MEGF11, MFAP3L, MGA, MIB2, MICAL2, MIIP, MIP, MKRN1, MLANA, MLIP, MLYCD, MMP1, MNAT1, MNDA, MOB3C, MOS, MPDZ, MPI, MPZL3, MRGPRF, MRM3, MRPL16, MRPL3, MS4A12, MS4A6A, MSH2, MST1, MTA1, MTCL1, MTDH, MTUS2, MUC12, MUC16, MUC17, MUC3A, MUC5AC, MUC6, MUC7, MXRA5, MYBBP1A, MYBPC1, MYD88, MYEOV, MYH9, MYLK2, MYO15A, MYOM1, MYT1, NAALAD2, NALF1, NAT1, NAV2, NAXD, NBEAL1, NBN, NCAN, NCAPD3, NCKAP1L, NCLN, NCOA7, NDUFB7, NDUFS6, NDUFS8, NEB, NEBL, NEDD1, NEDD4, NEDD8-MDP1, NEFH, NEK1, NEK10, NEMP1, NFASC, NFATC2, NFKBIZ, NHSL1, NIM1K, NIN, NKX2-3, NKX2-8, NLRP6, NLRP7, NMS, NMT2, NOL4, NOL4L, NOS3, NOTCH1, NOTCH4, NPBWR2, NR3C1, NRCAM, NRDE2, NSUN5, NUDCD1, NUMA1, NUMBL, NUPR1, NUTM2F, NYAP1, OBSL1, OC90, OCA2, ODAM, ONECUT2, OR10A2, OR2AG2, OR2T29, OR2T5, OR4X2, OR52E2, OR52W1, OR5L1, OR6C3, OR6C68, OR6C70, OR6C74, OR6C75, OR8U1, OS9, OSMR, OTOA, OTOF, P3H1, P3H3, P4HA3, PABPC4L, PADI3, PAFAH1B3, PALM2AKAP2, PALMD, PANK4, PANX1, PAQR9, PARD3B, PARP16, PARPBP, PBX4, PCARE, PCDH11X, PCDHA10, PCDHA12, PCDHA2, PCDHA4, PCDHA6, PCDHB1, PCDHB12, PCDHB5, PCDHGA3, PCDHGB6, PCLO, PCNX1, PDZD2, PER2, PERP, PEX14, PFAS, PGLYRP1, PGLYRP4, PHACTR3, PHACTR4, PHETA1, PHF20L1, PHF7, PHKB, PHLDA1, PI15, PIGN, PIGT, PIGZ, PINLYP, PITPNM2, PKD1, PKD1L1, PKD2, PLA2G4A, PLA2G4D, PLA2G4E, PLA2G4F, PLAAT5, PLD2, PLEKHA5, PLEKHF1, PLEKHG6, PLEKHH1, PLEKHM3, PLG, PLGRKT, PLPPR3, PLXNA1, PLXNA4, PMF1-BGLAP, PNISR, PNPLA7, POC1A, PODNL1, POLK, POLN, POLR1A, POLR2A, PON1, POSTN, POTEM, PP2D1, PPFIA2, PPFIBP1, PPIB, PPP1R13B, PPP1R26, PRAME, PRB1, PRB2, PRDM15, PRG4, PRKDC, PRMT3, PROC, PROCA1, PROX1, PRPF4, PRPF40A, PRPF8, PRR12, PRR23E, PRR36, PRRC2B, PRRT4, PRSS2, PRSS48, PSG7, PSPN, PTCH2, PTEN, PTGDR2, PTGER3, PTGES, PTGES3L-AARSD1, PTGR3, PTP4A3, PTPRB, PTPRG, PTPRJ, PTPRK, PTPRM, PTPRN2, PWWP2A, QSOX2, RAB19, RAB30, RAB36, RAB3B, RAB8B, RABIF, RABL2A, RAD51C, RAD54B, RADX, RAI14, RALGDS, RAPGEF1, RAPGEF4, RASD2, RAVER1, RBFA, RBM28, RBM33, RBM34, RBM44, RBMXL3, RECQL4, RFPL4A, RFPL4AL1, RFX3, RFX8, RGS11, RGS14, RGS18, RGS20, RHBDF1, RHBDL3, RHBG, RHPN1, RIF1, RILP, RIMBP2, RIN1, RIN2, RIPPLY3, RNF13, RNF138, RNF213, RNF217, ROBO2, ROBO3, RPGRIP1L, RPH3A, RPL26L1, RPL28, RPRD2, RRAS, RRM1, RSF1, RSL24D1, RTN2, RTP5, RTTN, RUSC1, RYR1, SAA2-SAA4, SACK1D, SACK1H, SBNO2, SCIN, SCLT1, SCN4A, SCN9A, SDHA, SEC24D, SEC62, SEL1L3, SEMA3B, SEMA6D, SERPINA12, SERPING1, SETD1A, SETD1B, SGK1, SGSM1, SH2B3, SH3BP4, SH3TC1, SHANK1, SHC2, SHPRH, SIDT2, SKIC2, SKIL, SLC10A6, SLC12A1, SLC13A2, SLC22A1, SLC22A24, SLC22A4, SLC22A6, SLC25A12, SLC25A17, SLC25A40, SLC27A3, SLC27A6, SLC29A1, SLC2A3, SLC30A1, SLC35A4, SLC35E3, SLC35G5, SLC38A11, SLC39A11, SLC39A4, SLC44A1, SLC4A1, SLC66A3, SLC6A19, SLC6A4, SLC75A1, SLC7A9, SLC9A5, SMAD4, SMAD6, SMAD7, SMIM20, SMYD2, SNED1, SNRNP200, SNRPA, SNX17, SNX4, SNX8, SP140, SPACDR, SPART, SPATA31F1, SPG7, SPMIP9, SPOCD1, SPON2, SPRED3, SPRY4, SPTA1, SPTBN1, SREBF1, SRGAP3, SRPK2, SRRM2, SSH2, SSX2IP, ST18, ST6GAL2, STAB1, STAB2, STAG2, STARD13, STIP1, STK36, STPG1, SV2A, SYDE2, SYN2, SYNC, SYNE1, SYNE2, SYT14, SYT5, SYT7, TAC4, TAPBPL, TARM1, TAS2R4, TAS2R40, TBC1D7, TBXAS1, TCAIM, TCERG1, TCF7L2, TCHP, TCN1, TCOF1, TDP1, TDRD6, TECPR1, TECTA, TEKT3, TENM3, TENT2, TEX44, TFCP2, TFCP2L1, TFR2, THBD, THSD7A, TIGD6, TKT, TLE3, TLN2, TLR4, TM2D2, TMEM126B, TMEM131, TMEM132A, TMEM132C, TMEM185B, TMEM190, TMEM204, TMEM250, TMEM61, TMOD1, TMPRSS13, TMTC3, TNFSF9, TNR, TNRC6C, TNXB, TOM1, TOP1, TOPBP1, TP53, TP53AIP1, TPTE, TRIM49C, TRIM56, TRIM8, TRMT11, TRMT44, TRMU, TRPS1, TSBP1, TSC2, TSC22D4, TSHZ3, TSKS, TSNARE1, TSSK1B, TTC39B, TTC7A, TTLL3, TTLL4, TTN, TUBGCP6, TULP4, TXLNB, TXNDC15, UBE2S, UBN2, UGT2B10, ULK4, UNC13C, UNC80, USH2A, USHBP1, UTP25, UTRN, VASN, VCAN, VCPIP1, VPS11, VPS13B, VPS13D, WDFY3, WDR33, WDR49, WDR55, WDR62, WDR86, WDR87, WDR91, WFS1, WNT11, WNT5B, WRAP73, XIRP1, XIRP2, ZBED5, ZBTB10, ZC3H12A, ZFHX4, ZFYVE16, ZNF132, ZNF142, ZNF215, ZNF235, ZNF236, ZNF28, ZNF318, ZNF333, ZNF334, ZNF350, ZNF395, ZNF398, ZNF501, ZNF502, ZNF541, ZNF552, ZNF621, ZNF689, ZNF709, ZNF749, ZNF804B, ZNF845, ZNF862, ZNF92, ZNRF3, ZP3, ZPR1, ZSWIM3, ZWILCH
Column: 13073_2019_654_MOESM2_ESM.xlsx-SNU1235_tsv-gene_name

Paper: PMC6599263 (part 10 of 14)
